Paper: PMC6581253
Gene lists read by software from the paper's tables and supplementary files (Rummagene). Names were converted to human gene symbols, whatever the organism studied; row order is not kept.

Column: pone.0217633.s016.xls-Sheet0-Unnamed_1
Caption: identified 161 plasma HBPs in NP (S11 Table) and 151 plasma HBPs in AP (**S12 Table**)  AP Plasma HBPs in acute pancreatitis (AP).Analysis of the MS data identified 151 plasma HBPs in AP.(XLS)  Click here for additional data file
Genes (136): ACAA2, ACTB, ACTR2, ACTR3, AHSG, ALB, AMBP, ANG, ANGPT1, ANGPTL6, APOA4, APOB, APOC4, APOE, APOH, APOM, ARPC1B, ARPC2, ARPC3, ARPC4, C1QA, C1QB, C1QC, C1R, C1S, C2, C3, C8A, C8B, C8G, C9, CAMP, CAP1, CCT5, CDH1, CFB, CFH, CLEC3B, CLU, COLEC10, COLEC11, CORO1C, CP, CPB2, CPN1, CPN2, ECM1, EEF1A1, EEF1A2, F10, F11, F12, F13A1, F2, F5, FERMT3, FGA, FGB, FGG, FN1, GPLD1, GSN, H2AC12, H2AZ1, HABP2, HP, HPX, HSPA5, HYOU1, IGF1, IGFBP2, IGFBP3, IGFBP4, IGFBP5, IGFBP6, IGFBP7, ITIH1, ITIH2, ITIH3, ITIH4, KCTD12, KLKB1, KNG1, LBP, LIPC, LTBP1, LTF, LYZ, MBL2, MMRN1, MPO, MSN, MST1, MYH9, MYL6, NARS1, NRP1, NUCLEOLIN, OAF, OLFML3, PA2G4, PAFAH1B1, PCOLCE, PDGFB, PDIA3, PF4, PFKM, PLA1A, PLEK, PLG, POSTN, PPIB, PTPRF, RAN, RARRES2, RDX, RNASE4, SAA1, SELENOP, SERPINA1, SERPINA3, SERPINC1, SERPINF2, SLPI, SND1, SOD3, SPON1, TCN2, TF, THBS1, TIMP3, TLN1, TNNI3, TNNT2, TPP2, VTN

Column: pone.0217633.s009.xls-Sheet1-Unnamed_1
Caption: between NP and AP if they achieved a FDR corrected q value of 1% (**S5**)  Overexpressed pancreas extracellular HBPs in acute pancreatitis (AP).Using the “Top3” methodology, proteins were annotated as differentially expressed between NP and AP if they achieved a FDR corrected q value of 1%. Introduction of a p value cut off of 0.001, following the Bonferroni correction, resulted in the identification of 79 HBPs that were overexpressed in AP, as compared to NP.(XLS)  Click here for additional data file
Genes (72): AHSG, ALB, AMY2A, APOA1, APOA4, ARF6, ASPN, C1QA, C1QB, C1QC, C3, CAPRIN1, CDH1, CEL, CELA1, CELA2A, CELA3B, CFH, COL1A2, COL6A3, CPA1, CPB1, CPB2, CPN1, CTRB2, CTRC, CTRL, CUZD1, DOCK7, ERLIN1, ERLIN2, F2, F5, FGA, FGB, FGG, FN1, FOCAD, GC, GSN, HDGF, HRG, ILK, ITIH1, ITIH2, ITIH4, LGALS3BP, LIMS1, LTF, MANF, P4HB, PLG, PNLIPRP1, PNLIPRP2, PRG2, PRSS3, RNASE4, SDCBP, SERPINA1, SERPINA3, SERPINC1, SERPIND1, SERPING1, SSR4, STT3A, SYCN, TBL2, THBS1, TJP1, UNC45A, VDAC1, VTN

Column: pone.0217633.s010.xls-Sheet1-Unnamed_1
Caption: and AP if they achieved a FDR corrected q value of 1% (S5 and **S6**)  Underexpressed pancreas extracellular HBPs in acute pancreatitis (AP).Using the “Top3” methodology, proteins were annotated as differentially expressed between NP and AP if they achieved a FDR corrected q value of 1%. Introduction of a p value cut off of 0.001, following the Bonferroni correction, resulted in the identification of 48 HBPs that were under expressed significantly in AP, as compared to NP.(XLS)  Click here for additional data file
Genes (47): ABCC1, ATP11C, ATP2B1, ATP2B4, ATP7A, CCDC93, CCKAR, CD5, CLPS, CLTB, CLTC, CNNM2, CTNNA1, DLG1, DLG3, EFR3A, ELAPOR1, KCNQ1, LRRC8D, MPP7, NHERF2, PTPRA, RPLP2, SEPTIN8, SIDT2, SIGIRR, SLC1A4, SLC26A2, SLC38A2, SLC38A3, SLC39A7, SLC4A2, SLC4A7, SLC6A9, SLC7A1, SLC7A2, SLC7A5, SLC7A8, SNAP23, SNTB1, STEAP4, STX4, TFRC, VAMP2, VAMP3, VAMP8, VAPB

Column: pone.0217633.s008.xls-Sheet0-ALDH9A1
Caption: above resulted in 320 proteins in NP (S3 Table) and 345 proteins in AP (**S4 Table**)  Pancreas extracellular HBPs in acute pancreatitis (AP).Filtering the proteins using a bioinformatics pipeline resulted in 345 proteins in AP.(XLS)  Click here for additional data file
Genes (329): ABCC1, ABCC10, ACTR2, ACTR3, ADGRE1, AHSG, AIMP1, AIMP2, ALB, ALPL, AMY2A, ANK1, ANK3, ANO1, ANO10, ANO6, ANPEP, ANXA1, ANXA13, ANXA2, ANXA6, ANXA7, APLP2, APOA1, APOA4, APOB, APOE, APOH, APP, ARF6, ARVCF, ASPN, ATP11C, ATP13A1, ATP1A1, ATP1B1, ATP1B3, ATP2B1, ATP2B4, ATP6V0A2, ATP6V1A, ATP7A, ATP8B1, BAIAP2, BST1, C1QA, C1QB, C1QC, C3, C5AR1, C8A, CA9, CAPRIN1, CASK, CAV1, CAVIN2, CCDC47, CCDC93, CCKAR, CD14, CD4, CD5, CD8B, CDH1, CEL, CELA1, CELA2A, CELA3B, CFH, CHMP1A, CLCA1, CLCN3, CLCN5, CLCN7, CLIC4, CLPS, CLTB, CLTC, CLU, CNNM2, COBLL1, COL1A1, COL1A2, COL6A1, COL6A3, COLEC12, CP, CPA1, CPB1, CPB2, CPN1, CTNNA1, CTRB2, CTRC, CTRL, CUZD1, DAB2, DDRGK1, DHRS7, DLG1, DLG3, DMBT1, DMD, DMXL1, DNAJC13, DNAJC25, DNM2, DOCK7, DPEP1, DTNB, DTNBP1, EFR3A, EGFR, EHD4, ELAPOR1, EMC1, ENPP1, EPB41, EPB41L1, EPB41L2, EPB41L3, EPB41L5, EPCAM, ERLIN1, ERLIN2, EXOC3, EZR, F11, F12, F13A1, F2, F5, FBN1, FBXO45, FGA, FGB, FGG, FHL1, FLOT1, FLOT2, FN1, FOCAD, FRY, FYN, GC, GGH, GLG1, GNA11, GNA13, GNA14, GNAI1, GNAI2, GNAO1, GNAQ, GNB1, GNB2, GNG12, GP2, GPM6A, GPR180, GSN, HDGF, HLA-A, HSP90AA1, HSP90AB1, IGSF3, ILK, ITGB2, ITGB4, ITIH1, ITIH2, ITIH4, JUP, KCNQ1, KCTD12, KLK3, KNG1, LANCL2, LBP, LGALS1, LGALS3BP, LIMS1, LPL, LRIG1, LRP1, LRRC8D, LTF, MAGT1, MANF, MPEG1, MPP7, MSN, MYH14, MYO1D, NAALAD2, NCKAP1, NCKAP1L, NHERF2, NRAS, NRP1, NT5E, NUMB, P2RX4, P4HB, PDIA6, PHLDA3, PI4K2B, PKP2, PLA1A, PLG, PLPP3, PLXNB2, PNLIP, PNLIPRP1, PNLIPRP2, POGLUT1, POSTN, PPFIA1, PRELP, PRG2, PRPSAP1, PRSS1, PRSS2, PRSS3, PTK7, PTPRA, PTPRC, PTPRF, RAB8A, RAC1, RAP2A, RAP2B, RAPH1, RASA3, REG1A, REG1B, RFTN1, RHOC, RHOQ, RNASE4, RPLP2, RRAS2, SBF1, SDCBP, SEPTIN8, SERPINA1, SERPINA10, SERPINA3, SERPINC1, SERPIND1, SERPING1, SERPINH1, SERPINI2, SIDT2, SIGIRR, SLC12A2, SLC12A4, SLC12A6, SLC16A7, SLC1A4, SLC1A5, SLC26A2, SLC2A1, SLC2A2, SLC30A5, SLC38A1, SLC38A2, SLC38A3, SLC38A5, SLC39A7, SLC3A2, SLC4A1, SLC4A2, SLC4A7, SLC6A9, SLC7A1, SLC7A11, SLC7A2, SLC7A5, SLC7A6, SLC7A8, SLIT3, SNAP23, SNTB1, SPON1, SPTAN1, SPTBN1, SSR4, STEAP4, STIM1, STT3A, STX4, STX8, STXBP3, STXBP5, SYCN, TBL2, TECR, TFRC, THBS1, THY1, TJP1, TJP2, TLN1, TM9SF2, TM9SF3, TMEM165, TRABD, TRAPPC9, TRPM4, TRPV2, TXLNA, TYK2, UNC45A, USP9X, UTRN, VAMP2, VAMP3, VAMP8, VAPA, VAPB, VAT1, VCAN, VDAC1, VIPAS39, VIPR2, VTI1B, VTN, ZG16

Column: pone.0217633.s015.xls-Sheet0-Unnamed_1
Caption: analysis of plasma. Analysis of the MS data identified 161 plasma HBPs in NP (**S11 Table**)  Plasma HBPs in normal pancreas (NP).Analysis of the MS data identified 161 plasma HBPs in NP.(XLS)  Click here for additional data file
Genes (144): ACAA2, ACTB, ACTR2, ACTR3, AHSG, ALB, AMBP, ANG, ANGPT1, ANGPTL3, ANGPTL6, APOA1, APOB, APOE, APOH, APOM, ARPC1A, ARPC1B, ARPC3, ARPC4, C1QA, C1QB, C1QC, C1R, C1S, C2, C3, C5, C8A, C8B, C8G, C9, CAMP, CAP1, CCT2, CCT4, CCT5, CDH1, CFB, CFH, CFI, CLEC3B, CLU, COL12A1, COL18A1, COLEC11, CORO1C, CP, CPN1, CPN2, ECM1, EEF1A1, EEF2, EIF4B, EIF5, EZR, F10, F11, F12, F13A1, F2, F5, FGA, FGB, FGG, FN1, GPLD1, GSN, H1-2, HABP2, HGFAC, HPSE, HYOU1, IGF1, IGFBP2, IGFBP3, IGFBP4, IGFBP5, IGFBP6, IGFBP7, ITIH1, ITIH2, ITIH3, ITIH4, KCTD12, KLKB1, KNG1, LBP, LECT2, LIPC, LTBP1, LTF, LYZ, MBL2, MMRN1, MPO, MSN, MST1, MYH9, MYL6, NRP1, NUCLEOLIN, OAF, OLFML3, PA2G4, PAFAH1B1, PCOLCE, PDGFB, PDIA3, PF4, PFKM, PGD, PLA1A, PLEK, PLG, PLTP, PLXDC2, POSTN, PRDM16, PTPRF, PXDN, RAN, RARRES2, RDX, RNASE4, RPL11, RPS8, SELENOP, SERPINA3, SERPINC1, SERPINF1, SERPINF2, SLPI, SOD3, SPON1, TARS1, TCN2, TCP1, TF, TGM2, THBS1, TIMP3, TPP2, VTN

Column: pone.0217633.s007.xls-Sheet0-APLP2
Caption: the literature. Filtering the proteins as described above resulted in 320 proteins in NP (**S3 Table**)  Pancreas extracellular HBPs in normal pancreas (NP).Filtering the proteins using a bioinformatics pipeline resulted in 320 proteins in NP.(XLS)  Click here for additional data file
Genes (313): ABCA8, ABCC1, ABCC4, ACACB, ACTR2, ACTR3, ADCY6, ADCY9, AGER, AIMP1, AIMP2, ALB, AMY2A, AMY2B, ANK3, ANO1, ANO6, ANPEP, ANXA13, ANXA2, ANXA6, APOE, APOH, APP, AQP1, ARF6, ARHGEF26, ARL8B, ASPN, ATP11B, ATP11C, ATP13A1, ATP1A1, ATP1B1, ATP1B3, ATP2B1, ATP2B4, ATP6V0A2, ATP7A, ATP8A2, ATP8B1, BAIAP2, BST1, C17orf75, CA9, CAPRIN1, CASK, CAV1, CAVIN2, CCDC47, CCDC93, CCKAR, CD247, CD4, CD5, CDH1, CEL, CELA1, CELA2A, CHRM3, CLCN3, CLCN4, CLCN5, CLCN7, CLDN3, CLIC4, CLPS, CLTB, CLU, CNNM2, COBLL1, COLEC12, COMTD1, CPA1, CR1L, CTNNA1, CTNNAL1, CUZD1, DAB2, DDRGK1, DHRS7, DIAPH1, DIPK2A, DLG3, DMBT1, DMD, DMXL1, DNM2, DOCK7, DPEP1, DPP4, DSG2, DTNA, DTNB, DTNBP1, EFR3A, EGFR, EHD4, ELAPOR1, EMC1, ENPP1, EPB41, EPB41L1, EPB41L2, EPB41L3, EPB41L5, EPS15L1, EPS8, EXOC3, EZR, FAAH, FAM114A1, FAS, FBN1, FGB, FGG, FHL1, FKBP15, FLOT1, FLOT2, FRY, GALNT2, GGH, GGT1, GJB1, GLG1, GNA11, GNA13, GNA14, GNAI1, GNAI2, GNAO1, GNAQ, GNB1, GNB2, GNG12, GP2, GPR180, GPR39, GPRC5C, GSN, HDGF, HDHD2, HID1, HLA-A, HLA-DQB1, HOMER2, HSD17B11, HSD17B13, IGF2R, ILK, INPP5A, INSR, ITGA6, ITGB4, JUP, KCNQ1, KCTD12, KLB, LANCL2, LDLR, LGALS1, LIMS1, LPL, LRPAP1, LRRC8A, LRRC8D, MAGED2, MANF, MPP7, MRGPRF, MSN, MTMR1, MYO1D, NAALAD2, NCKAP1, NCKAP1L, NHERF1, NHERF2, NTN1, NUMB, P2RX4, P2RY14, P4HB, PARD6B, PCDH1, PDIA6, PI4K2B, PIP5K1C, PKP3, PLPP3, PLXNA2, PLXNB2, PNLIP, PNLIPRP1, PNLIPRP2, PPFIA1, PRELP, PRPSAP1, PRSS2, PRSS3, PTGER3, PTK7, PTP4A1, PTPRA, PTPRC, RAP2B, RASA3, RELL1, REPS1, RFTN1, RHOC, RHOQ, RNASE1, RPLP2, RRAS2, RSPRY1, SBF1, SCN7A, SEPTIN8, SERPINH1, SERPINI2, SIDT2, SIGIRR, SLC12A2, SLC16A1, SLC16A7, SLC1A3, SLC1A4, SLC1A5, SLC26A2, SLC27A1, SLC27A4, SLC29A1, SLC2A1, SLC30A1, SLC30A5, SLC38A1, SLC38A2, SLC38A3, SLC38A5, SLC39A14, SLC39A5, SLC39A7, SLC3A2, SLC41A1, SLC44A3, SLC4A1, SLC4A2, SLC4A7, SLC6A9, SLC7A1, SLC7A11, SLC7A2, SLC7A3, SLC7A5, SLC7A6, SLC7A8, SLC9A1, SLC9A6, SLC9A7, SNAP23, SNTB1, SNTB2, SORT1, SOSTDC1, SPINT2, SPON1, SPTAN1, SPTBN1, SSR4, STEAP4, STIM1, STT3A, STX4, STX7, STX8, STXBP3, STXBP5, SYCN, TBL2, TECR, TFRC, THY1, TJP1, TJP2, TLN1, TM9SF2, TM9SF3, TMED10, TMEM214, TMEM63B, TPCN1, TRABD, TRAPPC9, TRPM4, TRPV2, TSPAN13, TXLNA, TYK2, UBXN4, USP9X, UTRN, VAMP2, VAMP3, VAMP8, VAPA, VAT1, VIPR2, VTI1A, VTI1B, VTN, ZG16

Column: pone.0217633.s017.xls-Suppl_13_Plasma_AP_Overexpresse-Unnamed_1
Caption: “Top3” methodology, as previously described (Fig 6). This identified 69 HBPs that were overexpressed (**S13 Table**)  Overexpressed plasma HBPs in acute pancreatitis (AP).Label-free quantification following the “Top3” methodology identified 69 plasma HBPs that were overexpressed in AP.(XLS)  Click here for additional data file
Genes (64): ACAA2, ACTR2, ACTR3, ALB, ANG, ANGPT1, APOA4, APOB, APOE, APOH, ARPC1B, ARPC2, ARPC3, ARPC4, C3, CAMP, CAP1, CDH1, CFH, CP, EEF1A1, EEF1A2, F10, F13A1, F5, FERMT3, FGA, FGB, FGG, FN1, H2AZ1, HABP2, HP, HPX, HSPA5, HYOU1, IGFBP4, ITIH1, ITIH3, ITIH4, KNG1, LBP, MPO, MYH9, MYL6, NUCLEOLIN, OAF, PFKM, PLA1A, PLEK, PLG, PPIB, RAN, RNASE4, SAA1, SERPINA1, SERPINA3, SND1, SPON1, TF, TLN1, TNNI3, TNNT2, VTN

Column: pone.0217633.s019.xls-Sheet0-2000-2018_QIAGEN_All_rights_reserved
Caption: New global list of extracellular HBPs.The total number of HBPs has increased to 786, further to this study.(XLS)  Click here for additional data file
Genes (772): A1BG, A2M, AAMP, ABCA8, ABCB1, ABCB11, ABCB4, ABCC1, ABCC10, ABCC4, ABCC6, ABCG2, ABCG5, ACACB, ACKR5, ACTR2, ACTR3, ADAMTS1, ADAMTS3, ADAMTS5, ADAMTS8, ADAMTS9, ADCY6, ADCY9, ADGRE1, ADGRL2, ADRA1B, AGER, AGRP, AGT, AHSG, AIMP1, AIMP2, AKR1B1, ALB, ALPL, AMBP, AMY2A, AMY2B, ANG, ANK1, ANK3, ANO1, ANO10, ANO6, ANOS1, ANPEP, ANXA1, ANXA13, ANXA2, ANXA3, ANXA5, ANXA6, ANXA7, AOC1, APCS, APLP1, APLP2, APOA1, APOA4, APOA5, APOB, APOE, APOH, APP, AQP1, ARF6, ARG1, ARHGEF26, ARL8B, ARTN, ARVCF, ASIP, ASPN, ATP11B, ATP11C, ATP13A1, ATP1A1, ATP1B1, ATP1B3, ATP2B1, ATP2B4, ATP5F1A, ATP6V0A2, ATP6V1A, ATP7A, ATP7B, ATP8A2, ATP8B1, ATRN, AZU1, B2M, BACE1, BAIAP2, BGN, BMP2, BMP3, BMP4, BMP6, BMP7, BST1, BTC, C17orf75, C1QA, C1QB, C1QC, C2, C3, C4A, C4BPA, C5, C5AR1, C6, C6orf15, C7, C8A, C8B, C8G, C9, CA9, CACNA1S, CAPRIN1, CASK, CAV1, CAVIN2, CCDC134, CCDC47, CCDC80, CCDC93, CCKAR, CCL1, CCL11, CCL13, CCL15, CCL17, CCL19, CCL2, CCL21, CCL22, CCL23, CCL24, CCL25, CCL27, CCL28, CCL3, CCL4, CCL5, CCL7, CCL8, CCN1, CCN2, CD14, CD1D, CD247, CD36, CD4, CD47, CD5, CD8B, CDH1, CDH8, CEL, CELA1, CELA2A, CELA3B, CFB, CFD, CFH, CFI, CFP, CHMP1A, CHRD, CHRM3, CLCA1, CLCN3, CLCN4, CLCN5, CLCN7, CLDN3, CLIC4, CLPS, CLTB, CLTC, CLU, CMA1, CNNM2, COBLL1, COL11A1, COL11A2, COL12A1, COL13A1, COL14A1, COL18A1, COL19A1, COL1A1, COL1A2, COL23A1, COL25A1, COL2A1, COL3A1, COL4A1, COL4A2, COL5A1, COL5A3, COL6A1, COL6A3, COL9A1, COLEC12, COLQ, COMP, COMT, COMTD1, CP, CPA1, CPB1, CPB2, CPD, CPN1, CR1L, CRISPLD2, CSF2, CTNNA1, CTNNAL1, CTRB2, CTRC, CTRL, CTSB, CTSG, CUZD1, CX3CL1, CXCL1, CXCL10, CXCL11, CXCL12, CXCL13, CXCL16, CXCL2, CXCL6, CXCL8, CYCS, DAB2, DCC, DDRGK1, DHRS7, DIAPH1, DIPK2A, DLG1, DLG3, DMBT1, DMD, DMXL1, DNAJC13, DNAJC25, DNM2, DOCK7, DPEP1, DPP4, DSG2, DTNA, DTNB, DTNBP1, ECE1, ECM2, EFNA1, EFNA3, EFNA5, EFR3A, EGFR, EHD4, ELANE, ELAPOR1, ELN, EMC1, ENO1, ENPP1, ENPP3, EPB41, EPB41L1, EPB41L2, EPB41L3, EPB41L5, EPCAM, EPS15L1, EPS8, ERBB2, ERLIN1, ERLIN2, EXOC3, EZR, F10, F11, F12, F13A1, F2, F5, F9, FAAH, FAM114A1, FAS, FBLN7, FBN1, FBN2, FBXO45, FCGRT, FETUB, FGA, FGB, FGF1, FGF10, FGF12, FGF14, FGF16, FGF17, FGF18, FGF2, FGF20, FGF22, FGF3, FGF4, FGF5, FGF6, FGF7, FGF8, FGF9, FGFBP1, FGFBP3, FGFR1, FGFR2, FGFR3, FGFR4, FGG, FHL1, FKBP15, FLOT1, FLOT2, FLT1, FN1, FOCAD, FRY, FST, FSTL1, FURIN, FYN, GALNT2, GC, GDNF, GGH, GGT1, GHR, GJB1, GLG1, GNA11, GNA13, GNA14, GNAI1, GNAI2, GNAO1, GNAQ, GNB1, GNB2, GNG12, GP2, GPM6A, GPNMB, GPR180, GPR39, GPRC5C, GSN, HBEGF, HDGF, HDHD2, HFE, HGF, HID1, HLA-A, HLA-DQB1, HMGB1, HOMER2, HP, HRG, HSD17B11, HSD17B12, HSD17B13, HSD17B7, HSP90AA1, HSP90AB1, HSPG2, IAPP, ID1, IFNG, IGF2R, IGFBP2, IGFBP3, IGFBP4, IGFBP5, IGFBP6, IGSF3, IHH, IL10, IL12B, IL2, IL3, IL4, IL5, IL6, IL7, ILK, IMPG2, INHBA, INPP5A, INSR, IRGC, ITFG1, ITGA1, ITGA5, ITGA6, ITGAM, ITGAV, ITGB1, ITGB2, ITGB3, ITGB4, ITIH1, ITIH2, ITIH3, ITIH4, ITM2B, JUP, KCNQ1, KCTD12, KDR, KLB, KLK3, KNG1, LAMA1, LAMA2, LAMA3, LAMA4, LAMA5, LAMC2, LANCL2, LBP, LDLR, LGALS1, LGALS3BP, LGALS9, LGR4, LIFR, LIMS1, LIPC, LIPG, LNPEP, LPL, LRIG1, LRP1, LRPAP1, LRRC8A, LRRC8D, LTBP1, LTF, MAGED2, MAGT1, MANF, MAPT, MBL2, MDK, MET, MIF, MMP14, MMP2, MMP7, MMP9, MPEG1, MPIG6B, MPO, MPP7, MRGPRF, MSN, MTMR1, MYH14, MYL9, MYO1D, NAALAD2, NAV2, NCAM1, NCKAP1, NCKAP1L, NCSTN, NDNF, NHERF1, NHERF2, NOG, NRAS, NRG1, NRP1, NRTN, NT5E, NTN1, NUMB, NXPE1, OCLN, ORAI1, P2RX4, P2RY14, P4HB, PAFAH1B1, PARD6B, PCDH1, PCOLCE2, PCSK5, PCSK6, PDCD5, PDGFA, PDGFB, PDIA6, PEBP1, PECAM1, PF4, PF4V1, PGF, PHLDA3, PI4K2B, PIGR, PIP5K1C, PKP2, PKP3, PLA1A, PLA2G2A, PLA2G5, PLAT, PLAU, PLBD1, PLG, PLPP3, PLXNA2, PLXNB2, PNLIP, PNLIPRP1, PNLIPRP2, POGLUT1, PON1, PON2, PON3, POSTN, PPBP, PPFIA1, PPIB, PRDX4, PRELP, PRG2, PRL, PRNP, PROC, PRPSAP1, PRSS1, PRSS2, PRSS3, PRXL2A, PSEN1, PTCH1, PTGER3, PTK7, PTN, PTP4A1, PTPRA, PTPRC, PTPRF, RAB8A, RAC1, RAP2A, RAP2B, RAPH1, RASA3, REG1A, REG1B, RELL1, REPS1, RFTN1, RHOC, RHOQ, RNASE1, RNASE4, ROBO1, RPL22, RPL29, RPLP2, RPSA, RRAS2, RSPO1, RSPO2, RSPO3, RSPO4, RSPRY1, SBF1, SCN5A, SCN7A, SDCBP, SELL, SELP, SEMA5A, SEMA5B, SEPTIN8, SERBP1, SERPINA1, SERPINA10, SERPINA3, SERPINA5, SERPINA6, SERPINC1, SERPIND1, SERPINE1, SERPINE2, SERPINF1, SERPING1, SERPINH1, SERPINI2, SFRP1, SHH, SIDT2, SIGIRR, SLC10A1, SLC12A2, SLC12A4, SLC12A6, SLC12A9, SLC16A1, SLC16A2, SLC16A7, SLC1A3, SLC1A4, SLC1A5, SLC20A2, SLC22A1, SLC22A7, SLC26A2, SLC27A1, SLC27A4, SLC29A1, SLC2A1, SLC2A2, SLC30A1, SLC30A5, SLC38A1, SLC38A2, SLC38A3, SLC38A4, SLC38A5, SLC39A14, SLC39A4, SLC39A5, SLC39A7, SLC3A2, SLC41A1, SLC44A3, SLC46A1, SLC4A1, SLC4A2, SLC4A4, SLC4A7, SLC67A1, SLC6A9, SLC7A1, SLC7A11, SLC7A2, SLC7A3, SLC7A5, SLC7A6, SLC7A8, SLC9A1, SLC9A6, SLC9A7, SLCO1A2, SLCO1B3, SLIT1, SLIT2, SLIT3, SLPI, SNAP23, SNCA, SNTB1, SNTB2, SOD1, SOD3, SORT1, SOST, SOSTDC1, SPINT2, SPON1, SPTAN1, SPTBN1, SSR4, ST6GAL1, STAB2, STEAP4, STIM1, STT3A, STX4, STX7, STX8, STXBP3, STXBP5, SYCN, SYNGR1, TBL2, TECR, TENM1, TF, TFPI, TFR2, TFRC, TG, TGFB1, TGFB2, TGFBR3, TGM2, THBS1, THBS2, THBS3, THBS4, THY1, TIMP3, TJP1, TJP2, TLN1, TM9SF2, TM9SF3, TMED10, TMEM165, TMEM214, TMEM63B, TNC, TNF, TNFAIP6, TNFRSF11B, TNFSF13, TNXB, TPCN1, TPSAB1, TRABD, TRAPPC9, TRPM4, TRPV2, TSPAN13, TTR, TXLNA, TXN, TYK2, UBXN4, UNC45A, USP9X, UTRN, VAMP2, VAMP3, VAMP8, VAPA, VAPB, VAT1, VCAN, VDAC1, VEGFA, VEGFB, VIPAS39, VIPR2, VTI1A, VTI1B, VTN, VWF, WNT1, XCL1, XDH, ZG16, ZNF146

Column: pone.0217633.s018.xls-Sheet1-Unnamed_1
Caption: targets in AP such as histone H2A (Table 5), and 81 that were underexpressed (**S14 Table**)  Underexpressed plasma HBPs in acute pancreatitis (AP).Label-free quantification following the “Top3” methodology identified 81 that were underexpressed in AP.(XLS)  Click here for additional data file
Genes (72): ACTB, AHSG, AMBP, ANGPTL6, APOC4, APOM, C1QA, C1QB, C1QC, C1R, C1S, C2, C8A, C8B, C8G, C9, CCT5, CFB, CLEC3B, CLU, COLEC10, COLEC11, CORO1C, CPN1, CPN2, ECM1, F11, F12, F2, GPLD1, GSN, IGF1, IGFBP2, IGFBP3, IGFBP5, IGFBP6, IGFBP7, ITIH2, KCTD12, KLKB1, LIPC, LTBP1, LTF, LYZ, MBL2, MMRN1, MSN, MST1, NARS1, NRP1, OLFML3, PA2G4, PAFAH1B1, PCOLCE, PDGFB, PDIA3, PF4, POSTN, PTPRF, RARRES2, RDX, SELENOP, SERPINA1, SERPINA3, SERPINC1, SERPINF2, SLPI, SOD3, TCN2, THBS1, TIMP3, TPP2
